Paper: PMC12329995
Source: Rummagene, which extracts columns of genes from supplementary tables. Genes are given as human symbols even where the study used another organism, and not in the table's order.

Column: 12889_2025_Article_23953.nxml-Table_7-Unnamed_0
Genes (7): KRT1 KRT10 KRT3 KRT4 KRT5 KRT7 KRT9
